Gene lists read by software from the paper's tables and supplementary files (Rummagene). Names were converted to human gene symbols, whatever the organism studied; row order is not kept.

Genes (71): ACTG1 ALOX5AP APMAP AREG BEX4 BST2 C1orf162 CCL3 CD160 CD69 CD7 CLIC3 CMC1 CNN2 CORO1A EEF1B2 EIF3G FCER1G FOS GCHFR GSN GSTP1 GYPC GZMK GZMM H1-2 H1-3 H4C3 HMOX2 HSP90AB1 HSPA5 IER2 IFITM1 IFITM3 IFRD1 IL2RB IRF8 ITM2A JAK1 JUNB KLRB1 KLRC1 LAIR2 LAT2 LEPROTL1 LTB MAP3K8 MATK MRPL14 NFKBIA NUCB2 PABPC1 PDIA3 PIK3R1 PRMT1 PTGDR RAC2 RAMP1 RBIS RHOC SIGLEC7 SLC25A5 TMIGD2 TRAPPC6A TUBA1B TYROBP UROS XCL1 XCL2 YPEL5 ZFP36
Column: 41423_2020_574_MOESM9_ESM.xlsx-Table_1A-Unnamed_0
Caption: Table S1

Genes (40): AAK1 ABHD17A ASCL2 C12orf75 CCL5 CD3E CD52 CEBPB CLEC2D CMPK1 CRIP1 EFHD2 FLNA FMNL1 GTF3C1 GZMH H1-10 HBA1 HBA2 HLA-DPA1 HLA-DPB1 HLA-DRB1 IL32 KLF2 LAG3 LAMP1 LGALS1 PCSK7 PPP2R5C PTMS PTP4A2 RAC1 RASAL3 S100A4 S100A6 SIAH2 SSBP4 SUN2 ZEB2 ZFP36L2
Column: 41423_2020_574_MOESM9_ESM.xlsx-Table_1A-Unnamed_2
Caption: Table S1

Genes (667): A2M ABCB4 ABTB2 ABTB3 ACKR2 ACP5 ACTN1 ADAM19 ADAM28 ADAMTS1 ADAMTS7 ADCY6 ADGRA2 ADGRA3 ADGRE2 ADGRG3 AEBP1 AFF3 AHR AHRR AKT1S1 ALCAM ALDH2 ALOX5 ALPK1 ALPL AMOTL1 AMPD3 AMZ1 ANKRD33B ANKRD50 ANXA9 APBB2 APP ARHGAP31 ARHGAP32 ARHGEF10L ARHGEF40 ARL11 ARMC9 ARMCX2 ARRDC4 ARSJ ATF5 ATF7IP2 ATP6V0A1 ATP6V1C2 ATP8B4 B3GALNT1 BAALC BACE2 BACH2 BAHCC1 BANK1 BASP1 BCAR3 BCAT1 BCL11A BCL7A BEND4 BEST1 BEX3 BEX4 BHLHE41 BLK BLNK BMAL2 BMP2 BTBD3 BTK BTLA C19orf38 C1orf162 CABLES1 CALCRL CAPG CARD6 CARD9 CARMIL2 CAVIN2 CBFA2T3 CCDC106 CCL22 CCNJL CCR6 CCR7 CCRL2 CD109 CD180 CD19 CD1C CD1D CD200 CD200R1 CD22 CD24 CD27 CD300C CD300LF CD40 CD5 CD55 CD79A CD79B CD80 CD83 CD86 CD93 CDC42BPB CDCA7 CDCA7L CDCP1 CDK14 CEACAM1 CEACAM19 CEBPD CELSR1 CEP170B CERS6 CFP CHML CHPT1 CKAP4 CLCN4 CLEC12A CLEC17A CLIC2 CLIC4 CLMB CLMN CNKSR2 CNN3 COL19A1 COL23A1 COL4A3 COL4A4 COL9A2 COL9A3 COTL1 CPNE2 CPNE5 CPNE7 CR2 CRYBG3 CSF2RB CST3 CSTA CTSH CTSZ CTTNBP2NL CXCL16 CXCR5 CXXC5 CYBB CYFIP1 CYGB CYP27A1 CYP2S1 CYSLTR1 DAB2 DAPP1 DCANP1 DCHS1 DENND5B DENND6B DERL3 DIPK1B DIRAS1 DLL1 DOCK4 DOK3 DPP4 DPPA4 DSE DST DTX4 DUSP6 DYSF EBF1 EBI3 ECHDC3 EEPD1 EFHC2 ELL3 EMID1 EMILIN2 ENPP3 ENTPD1 EPB41L2 EREG ERFE ESPL1 F13A1 FAM110C FAM111B FAM177B FAM20C FAM241A FCER1G FCER2 FCGRT FCRL1 FCRL2 FCRL4 FCRLA FES FGD2 FGD4 FHL3 FLNB FLT3 FMNL2 FNBP1L FSCN1 FSD1 FZD6 GAB1 GADD45G GAPT GAS6 GATM GBGT1 GEN1 GIPC3 GLT1D1 GNA15 GNAQ GNB4 GNG11 GNG4 GNG7 GNG8 GPLD1 GPR15 GPR157 GPR162 GPR183 GPR34 GPR55 GPR82 GPX1 GPX7 GRAP GRK3 GSN GSTM2 GUCY1A1 GUCY1B1 GYPE GZMK H1-0 HAPLN3 HASPIN HCK HDAC9 HHEX HLA-DMB HLA-DOA HLA-DQA1 HLA-DRA HLA-DRB1 HLX HOMER2 HOMER3 HOXA3 HSBP1L1 HSF5 HSP90AB1 HTR3A HVCN1 ICOSLG ID3 IFI30 IFNGR2 IGF2BP2 IGFBP4 IGLL5 IL12RB2 IL13RA1 IL18 IL18RAP IL1A IL1R1 IL23A IL6R INF2 INPP5A INSR IRAK2 IRAK3 IRF8 IRS2 ITGAE ITM2C IZUMO4 JADE3 JAG1 JAML JCHAIN JDP2 JUP KCNC3 KCNN4 KCTD12 KCTD15 KCTD3 KIF13A KIF7 KIT KLF4 KLF8 KLHL6 KLK1 KLRC1 KMO KRT72 KRT73 KRT81 KYNU L3MBTL4 LAD1 LAMA5 LAMC1 LAPTM4B LARGE2 LCN10 LDB2 LGALS3BP LGALS9B LGALS9C LHFPL2 LILRA4 LMO2 LMTK1 LPCAT2 LRP5 LRRC25 LRRC32 LRRC43 LRRC75B LRRK1 LRRK2 LTB LTBP3 LTBR LY86 LY96 LYL1 LYZ MACF1 MACROD2 MAFG MAML3 MAP10 MARCHF1 MARCHF3 MARCKS MARCKSL1 MB21D2 MCTP1 ME1 MED12L MEF2C METTL1 MEX3B MFGE8 MFSD2A MGAT3 MGAT5B MGLL MICAL2 MICAL3 MICU3 MINDY1 MMD MMRN1 MPEG1 MPIG6B MPZL2 MPZL3 MRC2 MS4A1 MS4A14 MS4A7 MTCL2 MYC MYL9 MYO1B MYO1C MYO1E MZB1 NCCRP1 NCF4 NDST1 NECTIN2 NEDD4L NEIL1 NEK6 NEK8 NET1 NFIX NFKBIZ NIBAN3 NLN NLRC4 NLRP3 NME1 NOXA1 NR4A1 NR4A3 NRARP NREP NRGN NRP1 NSUN7 NT5DC2 NT5E NUDT10 OCRL OPN3 ORAI2 OSBPL10 OSM P2RX1 P2RX5 P2RY1 P2RY14 P2RY6 PACSIN1 PADI2 PAG1 PAICS PALM2AKAP2 PAWR PAX5 PCDH9 PDE6G PDE7B PDE9A PDGFC PDIA5 PECAM1 PF4 PFKFB2 PHACTR1 PID1 PIP5K1B PKIB PKIG PLAU PLD4 PLEKHG7 PLEKHO1 PLXDC2 PLXNA4 PLXNB2 PNOC POU2AF1 POU2F2 PPBP PPFIBP2 PPP1R26 PRAM1 PRCD PRELID2 PRICKLE1 PRKAR2B PSD3 PTGFRN PTGIR PTGS1 PTK2 PTK7 PTPRO PVR PXDC1 PYCR1 RAB13 RAB31 RAB32 RALGPS2 RAMP1 RAPGEF5 RASAL1 RASSF2 RBBP8 RBM47 RCAN3 RENBP REPS2 RERE RFX2 RGMB RGS1 RGS16 RGS18 RHEX RIN1 RIN2 RMI2 RNF144B RNF217 RRAD RTKN RUBCNL RUNX2 RUSC2 SALL4 SAMD4A SCARB1 SCARF1 SCIMP SCML1 SCRN1 SELL SEMA7A SERPINE2 SH3BP4 SH3PXD2A SHF SHTN1 SIGLEC6 SIK1 SIRPA SIT1 SLAMF1 SLC11A1 SLC2A10 SLC2A5 SLC37A2 SLC40A1 SLC41A2 SLC4A10 SLC7A11 SLC7A7 SLC9A7 SLCO4A1 SLCO5A1 SMAD1 SMOX SMPDL3B SNCA SNN SNX22 SNX8 SNX9 SOCS6 SORT1 SOX4 SPARC SPATA6 SPI1 SPIB SPINT2 SPRED2 SPTLC3 SPTSSB SQLE SRC SRGAP3 ST14 STAP1 SWAP70 SYNGR2 SYPL1 TAF4B TAMALIN TASL TBC1D12 TBC1D4 TBC1D8 TBC1D9 TBXA2R TCF4 TCL1A TESPA1 TFPI TGFA TGM2 TGM5 THBD THBS1 TIAM1 TIE1 TIMP2 TLR10 TLR4 TLR9 TMEM268 TMIGD2 TNFAIP8 TNFRSF11A TNFRSF13B TNFRSF13C TNFRSF21 TNFRSF25 TNFSF11 TNFSF4 TNS3 TOX2 TP53I3 TPST1 TRAF3IP2 TRAF4 TREML2 TRIB1 TRIB2 TRIP10 TRIQK TSPAN13 TSPAN18 TSPAN33 TTC28 TTC9 TTYH3 TUBB6 TVP23A UACA UBD UBE2E2 UNC93B1 USP6NL UST VAV2 VDR VMO1 VPREB3 WASF1 WDFY4 WNT10A WNT16 WNT3 XYLT1 ZBTB16 ZBTB18 ZBTB32 ZDHHC14 ZFHX3 ZFP28 ZIK1 ZMYND15 ZNF135 ZNF154 ZNF223 ZNF256 ZNF285 ZNF300 ZNF334 ZNF366 ZNF385A ZNF404 ZNF415 ZNF418 ZNF469 ZNF471 ZNF516 ZNF608 ZNF629 ZNF660 ZNF662 ZNF667 ZNF677 ZNF704 ZNF772 ZNF814 ZNF835 ZSCAN18
Column: 41423_2020_574_MOESM9_ESM.xlsx-Table_1B-Unnamed_0
Caption: Table S1

Genes (182): ABCD2 ACTA2 ADAMTSL5 AGAP1 ARHGEF28 ATL1 ATP1A3 ATP8B2 B3GAT1 BMERB1 C12orf75 CADM1 CAMK2N1 CAPN2 CARMIL3 CCDC85C CCL5 CD2 CD3D CD3E CD52 CD6 CDC14B CDC14C CDKN2A CDKN2B CDYL2 CHRNE CHSY3 CIMAP2 CLTCL1 CORO2A CRIP1 CRYBB3 CX3CR1 CXXC4 DAPK2 DCP1B DENND2C DGKH DRAXIN DSTN DUSP19 DUSP8 EFNA5 ELAPOR1 ELOVL4 EPB41L4A EPHX2 EPN2 ERRFI1 F2R F8 FAM131B FAM167A FAM53B FCGR3A FCRL6 FKBP1B FOXD1 FRMPD3 GCNT4 GDPD5 GLB1L2 GNAO1 GOLGA7B GOLM1 GPR153 GRAP2 GREB1 GSC GZMH HEY2 HOXC4 HOXC5 IER5L IL5RA IMPG1 ISL2 ITPRIPL1 JAKMIP1 JAKMIP2 KCNA3 KIAA1671 KIF5A KIR2DL2 KIR2DL3 KLF2 KLHL4 KLRC2 KLRC3 KLRC4 LAG3 LAMB1 LILRB1 LIME1 LMTK3 LRFN2 LRFN3 LRRC75A LTBP4 MAMLD1 MCOLN2 MID2 MLF1 MUC3A MVB12B MXRA7 MYO3B MYO6 NACAD NCAPH NFIA NINL NPR3 NSG1 NUAK1 NUGGC OTOF PAK6 PARD6G PATL2 PBX4 PCNX2 PDGFRB PERP PLAAT5 PPFIA3 PPP2R2B PRDM1 PRSS23 PTMS PTPRM RAB11FIP5 RAB6B RASGEF1A RCAN2 RGS9 S100A4 SATB2 SBK1 SCD5 SCN8A SCUBE3 SELENOM SEPTIN8 SGCB SGCD SHB SLC14A1 SLC14A2 SLC35G2 SLC45A1 SNPH SOX13 SPATA6L SPTBN5 ST8SIA1 STING1 STXBP6 TCERG1L TF TJP3 TKTL1 TLR3 TMEM244 TMEM255A TOB1 TPRG1 TRIM46 TRPC1 TRPC3 TSHZ3 TSPAN2 TTC16 TUBB4A VSTM2B WNT1 WNT10B WWTR1 ZBTB38 ZNF365
Column: 41423_2020_574_MOESM9_ESM.xlsx-Table_1B-Unnamed_2
Caption: Table S1

Genes (116): ABHD17A ABI3 ADGRG1 AKR1C3 ANXA1 ANXA2 ARL4C ARPC2 ARPC4 ARPC5 BIN1 BIN2 BPGM C12orf75 C1orf162 C1orf21 CALR CAP1 CAPN2 CARD16 CAST CD247 CD320 CD53 CD99 CISD3 CLIC3 CTSC CTSD DBI DHRS7 DSTN EFHD2 EMP3 FCGR3A FCRL6 FGFBP2 FGR FLNA GIMAP7 GLIPR2 GLRX GNG2 GNLY GNPTAB GTF3C1 GZMB GZMH GZMM HDDC2 HMOX2 HOPX ICAM2 IFI27L2 IGFBP7 ITGB7 KIR2DL1 KIR2DL3 KLRG1 LAIR2 LCK LGALS1 LIMD2 LYAR MSN MT2A MYO1F MYO1G MYOM2 NCR3 NDUFA12 NDUFB7 NHERF1 PGAM1 PLAAT4 PLAC8 PLEK PLEKHF1 PPP1CA PPP1R18 PPP2R5C PRF1 PRSS23 PSAP PSMB9 PTGDS PXN PYHIN1 RAP1B RASGRP2 RGS2 S100A11 S100A4 S100A6 S1PR5 SCP2 SELPLG SH3BGRL3 SH3BP5 SPN SPON2 SYNE2 TBC1D10C TFDP2 THEMIS2 TIMP1 TLE5 TPM3 TPST2 TTC38 UBE2F UCP2 UPP1 WDR1 ZAP70 ZEB2
Column: 41423_2020_574_MOESM9_ESM.xlsx-Table_1C-Unnamed_0
Caption: Table S1

Genes (99): ABHD15 ACAP1 ADGRE5 ADGRG3 ALOX5AP AOAH AREG ARHGAP9 B3GNT7 CCL3 CCL3L1 CCL4 CCNH CD160 CD27 CD69 CD96 CEMIP2 CHMP1B CLDND1 CLPTM1 CMC1 COTL1 CSRNP1 CXCR6 CYCS DNAJB6 DUSP1 ELF1 EML4 FAM177A1 FKBP11 FOS FUS FYB1 FYN GABARAPL1 GRAMD1A GSTP1 GYG1 GZMK H1-2 H2AJ HSPE1 IDI1 IFRD1 IL2RB IRF8 JUND KLF6 KLRC1 LAT2 LBH LDB2 LEPROTL1 LY9 MAP3K8 METTL9 MPG NCF1 NCOR2 NR4A2 NUCB2 OFD1 PABPC1 PDCD4 PDE4B PDLIM1 PIK3R1 PPP1R15A PRKCH PTP4A1 RGS1 SDCBP SELENOK SERPINE2 SH2D1A SLC2A3 SPRY1 SPTSSB STAT4 STK17A STK17B SURF4 SYTL3 TAGAP TENT5C TIGIT TMIGD2 TOX2 TSC22D3 VPS37B WIPF1 XCL1 XCL2 YPEL5 YWHAH ZFP36 ZNF331
Column: 41423_2020_574_MOESM9_ESM.xlsx-Table_1C-Unnamed_2
Caption: Table S1

Genes (48): AREG BHLHE40 CAPG CD2 CD3E CD44 CD52 CD74 CLDND1 CNN2 COTL1 CXCR3 CXCR4 DUSP2 EEF1B2 EIF3E FOS FXYD5 GPR183 GZMK HLA-DRB1 IFITM3 IL7R JUN KLRC1 LTB MAFF MCUB NAP1L1 NFKBIA NOP53 NPM1 PABPC1 PDE4B PLP2 RPL17 RPL36A RPS4Y1 SELL SPTSSB TAGLN2 TCF7 TMEM123 TNFAIP3 VIM XCL1 XCL2 ZFP36L2
Column: 41423_2020_574_MOESM9_ESM.xlsx-Table_1C-Unnamed_4
Caption: Table S1

Genes (169): AASS ACY3 ADGRE2 AEBP1 AFF3 AKAP12 APP ARPP21 B3GNT5 BACH2 BAHCC1 BAZ2B BCL11A BCL7A BLNK BMP2K BTBD3 BTK CBFA2T3 CBX5 CCDC88A CCNE2 CD200 CD22 CD24 CD34 CD74 CD79A CD79B CD9 CDC45 CDCA7 CDCA7L CDK6 CENPU CENPW CHST15 CIITA CMTM7 COBLL1 COL24A1 CPXM1 CSGALNACT1 DBN1 DIPK1B DNTT EBF1 ERG ETS2 FADS1 FADS3 FHIT FLT3 FNBP1L FRMD4B GAB1 GAB2 GALNT7 GAPT GNA15 GNAI1 GNG11 GRAMD1B GRK3 H3C2 HHEX HLA-DMA HLA-DOA HLA-DPA1 HLA-DPB1 HLA-DQA1 HLA-DQB1 HMHB1 HPS4 IFTAP IGF2BP3 IGH IGLL1 INPP4B ITM2C JUP KCNK17 KLF7 LCN6 LEF1 LILRA2 LRRK1 MAGED1 MARCKS MEF2C MEIS1 MILR1 MLXIP MME MND1 MPP1 MPPED2 MSI2 MYB MYLK MYO5C MZB1 NAV1 NID2 NPY NREP NRIP1 P2RX1 P2RY14 PAG1 PAX5 PECAM1 PHACTR1 PLEKHA5 PLXNB2 POU2AF1 PRDX1 PXDN QRSL1 RAB3GAP1 RAG1 RAG2 RAVER2 RIMKLB RPS4Y2 SCARB1 SCARB2 SCMH1 SCML2 SCN3A SEMA6A SH3TC1 SLC23A1 SLC2A5 SLC9A7 SMAD1 SMIM3 SNX2 SOCS2 SOD2 SORBS3 SOX4 SPINK2 SPTA1 SSBP2 STK32B STRBP TAPT1 TARBP1 TCF3 TCF4 TEC TNFRSF21 TOP2B TP53INP1 TTC7A TYMS UBE2E2 USP6NL VPREB1 VPREB3 WASHC4 WDFY4 YBX3 ZMIZ1 ZNF326 ZNF608 ZNF70 ZNF711
Column: 41423_2020_574_MOESM9_ESM.xlsx-Table_1D-Unnamed_0
Caption: Table S1

Genes (254): A2M AAK1 ABHD17A ABI3 ADGRE5 ADGRG1 AGTPBP1 AKAP5 AKNA ALOX5AP ANKH ANXA6 AOAH AP2A1 APBA2 APMAP APOBEC3H APOBR APOL6 ARHGAP30 ARHGEF12 ARHGEF3 ARHGEF9 ARL4C ARPC1B ATP11B ATP2B4 ATXN1 BIN2 BMAL1 BNC2 BTN3A1 BTN3A2 C1orf21 CALM1 CAPN2 CAST CBLB CCDC88C CCNJL CD160 CD247 CD3D CD3E CD3G CD8A CDC42EP3 CDC42SE1 CEMIP2 CEP78 CHN2 CLEC2B CLIC3 CMKLR1 CNOT4 COG2 CST7 CTSC CX3CR1 CXCR1 CYTH1 DAB2 DENND1C DENND2D DGKD DHRS3 DIAPH1 DIP2A DOK2 DTHD1 EFHD2 ELF4 ELMO2 ENC1 EOMES ERBB2 ETS1 FASLG FCER1G FCRL3 FCRL6 FGFBP2 FGR FLNA FOXO4 FYN GBP2 GBP5 GCH1 GIMAP4 GLIPR2 GNG2 GPATCH8 GPR141 GPR65 GRAMD2B GRK5 GZMA GZMH HAVCR2 HERPUD2 HIPK2 HLA-F IDS IFNAR2 IGF2R IKZF3 IL12RB1 IL12RB2 IL18RAP IL2RB IL2RG INPP4A IPCEF1 IQGAP1 ITCH ITGAL ITGB2 ITGB7 ITK IVNS1ABP JAK1 JAZF1 KAT2B KIF21B KLF13 KLRD1 KLRG1 LAT LBH LCK LDB2 LGR6 LIMK1 LINGO2 LLGL2 LPAR5 LPCAT1 LRP10 LY9 LYST MAPK1 MAST3 MAT2B MATK MGAT4A MOB3A MORC3 MVP MYBL1 MYO1F NBEAL2 NCOA1 NCR3 NEDD9 NFATC2 NFATC3 NIBAN1 NKG7 NMUR1 NPC1 NR4A2 OPTN OSBPL5 PAFAH2 PAM PCED1B PHLDB2 PI4K2A PIK3IP1 PIK3R5 PLAAT4 PLEK PLEKHA1 PLOD1 PRDM1 PREX1 PRF1 PRKCH PRR5L PRSS23 PTCH1 PTPN12 PTPN18 PTPN22 PTPN4 PTPRC PYHIN1 RAB27A RAB8B RAC2 RALGDS RAP1GAP2 RASA2 RASA3 RGS1 RNF213 RNF4 RNPEPL1 RORA S1PR5 SAMD3 SAMHD1 SEC24A SELPLG SETD3 SH2D2A SIGLEC7 SIGLEC9 SLA2 SLAMF6 SLAMF7 SLC16A6 SLC2A3 SLCO3A1 SLCO4C1 SP140 SPON2 STAT4 STK10 STK4 STOM STX11 SYNE1 SYNE2 SYTL2 SYTL3 TBX21 TES TET2 TGFBR2 TGFBR3 THEMIS2 TLN1 TMEM181 TMEM71 TNFRSF1B TTC38 UAP1 UEVLD UPP1 USB1 USP28 WDR7 WIPF1 WIPI1 YES1 ZAP70 ZBTB16 ZBTB38 ZBTB7A ZFP36 ZNF276 ZNF831
Column: 41423_2020_574_MOESM9_ESM.xlsx-Table_1D-Unnamed_2
Caption: Table S1

Genes (84): ABHD15 ABI3 ACTB ACTG1 ADAM8 ANXA6 AOAH APMAP APOBEC3G ARPC1B ARPC5 B3GNT7 BTG2 C1orf56 CAP1 CAPZB CCL3 CCND3 CD160 CD300A CD7 CHST12 CLIC3 CNN2 CORO1A CREM CTDSP1 DBNL DOK2 EIF3G EVL FCER1G FCGR3A FCRL6 FGR GADD45A GCHFR GSN GZMM IER2 IFRD1 IL16 IL2RB ITGB2 JAK1 JUNB KIR2DL1 KIR2DL3 KLRB1 KLRC1 LAT LAT2 LCK LCP1 LIMD2 MATK NXT1 OAZ1 OSTF1 P2RY8 P4HB PDE4B PLEKHF1 PRKCH PTGDR PTPN6 RAP1B RHOC RPS26 SEPTIN1 SLA SPON2 SYTL1 TBC1D10C TPST2 TRAF3IP3 TRAPPC1 TTC38 TUBA4A UCP2 VPS28 WDR1 ZAP70 ZFP36
Column: 41423_2020_574_MOESM9_ESM.xlsx-Table_1E-Unnamed_0
Caption: Table S1

Genes (103): ADAR AREG ARID4B ATP1B3 BCLAF1 BTG3 BUD31 CCDC59 CCNL1 CD3D CD69 CD81 CIRSR CLEC2B CNOT1 COG3 COX7B CREBRF CYTIP DDIT3 DDX21 DNAJA1 DUSP1 EIF1 EIF1B EIF5A ELF1 EML4 F2R FKBP11 FUS GGNBP2 GPBP1 GZMH HERPUD1 HLA-DPA1 HLA-DPB1 HLA-DRB1 HLA-DRB5 HMGB2 HNRNPC HSP90AA1 HSPA5 IFI44 IFI44L IFI6 IFIT3 IQGAP1 ISG20 JUND KLF6 KMT2E LGALS3 LY6E MT2A MX1 MYLIP NFKBIZ OAS1 PLIN2 PMAIP1 PNISR PNRC1 POMP PPP1R15A PRP4K PRRC2C PSMA3 RAB5IF RABGGTB RBM39 RHOH RNMT RSRC2 RTRAF SAP18 SAT1 SBDS SEC61G SFPQ SMCHD1 SNRPG SON SP100 SRSF10 SUB1 SUPV3L1 SYF2 TANK TAX1BP1 TNFAIP3 TRA2A TRA2B TSC22D3 UBALD2 UBC USP15 WHAMM XAF1 ZC3H15 ZEB2 ZNF207 ZNF394
Column: 41423_2020_574_MOESM9_ESM.xlsx-Table_1E-Unnamed_2
Caption: Table S1

Paper: PMC8093261
